Paper: PMC7766951
Gene lists read by software from the paper's tables and supplementary files (Rummagene). Names were converted to human gene symbols, whatever the organism studied; row order is not kept.

Column: sensors-20-07205.nxml--Unnamed_3
Caption: MTL-CNN with layer-wise (layers are denoted in Figure 4) transferable specifications are presented in **Table 1**  The details transferred architecture to the target task using the proposed CNN-MTLLayersC4C5P4F2F3O2
Genes (5): SLC10A4 F2 F3 C5 C4A
